Paper: PMC3277636 (part 3 of 3)
Source: Rummagene, which extracts columns of genes from supplementary tables. Genes are given as human symbols even where the study used another organism, and not in the table's order.

Column: supp_amiajnl-2011-000700_JAMIA_000700_Table4.xls-CM_Methylation-Positive_Scores
Caption: Supplementary Data
Genes (236): ADH5, C10orf95, FASLG, APEX2, PLIN1, COMMD9, UBASH3A, CRYGB, DLG5, ZNF45, ABCB8, TNMD, FAM181A, CXADR, PPM1N, CYB5R2, MYO9B, GTF2H3, PRSS55, SPATS1, TMEM179, RLN3, NAIP, GALNT13, IFNA14, IFNA17, PAXX, TULP1, PAEP, EPS8L3, MC2R, RUNX3, TGFBR3, WDR83, HOXB5, SLC38A10, GPR61, PCP4, KHDRBS1, BRD1, HYPK, ZIM2, TLR8, OTUD7A, DCAF8, HOXA10, CABP1, TCP11, TMEM184A, CPA4, ECH1, MYL11, STS, NPTX2, DMRT2, HOXD3, EMP2, TP73, ARSG, CLEC4A, MGAM, MESP1, FXYD3, RGS11, TCEAL4, TIE1, CARD8, ALPG, PCDHGC5, ADGRE3, CLIP3, PPP1R17, VWA5B1, KRT20, KIF3B, C1orf116, RABGGTA, TMEM59, C1QTNF9, FAM20B, STATH, GPRASP2, CKMT1B, HYAL2, CSNK1E, CCND1, PXYLP1, TGIF2LX, CER1, GNPDA1, GAPDHS, NECTIN4, CSMD1, TSPAN32, LNX1, SPINK4, REDIC1, ANP32E, ITPR2, GALP, ZNF326, RB1, TMEM147, PRDM14, KCNMB3, ACTL7A, RASGRP3, BRDT, ENTHD1, NAA10, GLMN, ADAP1, DEFB126, IL13RA2, GJD4, PPP1R3A, IL16, DSG1, CALHM1, RPS6KA1, PNMA3, SMPD3, UPRT, CTXN1, GPR152, SLCO1B1, FATE1, HGFAC, ASAP1, REG3G, TAC3, BAZ1A, DIP2C, R3HDML, C19orf33, APC, IL2RG, FGD2, MYH1, CHRNB3, EDAR, DUSP2, PRR30, TRMT1L, KLHL40, REG1B, S100G, MANEAL, DAB2IP, ZFX, PRPS1L1, SMCO4, GBGT1, CXCL12, CRIM1, MMP8, MUC3B, OPRK1, GSTO1, PROKR1, TPM1, RFPL3, CHRNG, CMTM5, IRF7, ZP2, SERPINB5, ELF5, SETBP1, MEF2A, NPL, TAL1, CYTL1, ACOT4, MT1A, FBP2, KLHL25, PTPRS, KANK4, CLCN7, TSNAX, SPATA16, TCN1, NKX2-5, TULP2, NEU4, FRMD1, MAGEA11, CUL5, KRT6C, PPFIA3, BOK, LACTB, KLRG1, SYCP3, LILRA5, DQX1, KRT35, PKP3, LCE2C, ALG1, L3MBTL1, FAM217B, ALDOB, PPP2R3C, C9orf43, MAPK8IP2, ATP6V1D, NTF4, APBA2, SLC39A5, RNASE8, TRIM31, CDH15, RBM17, TRAPPC14, CXCL10, SACK1H, HHATL, CTNNA3, KRT17, DENND2B, ADAMTS8, SYTL4, BCL2L10, ARHGAP26, PLD3, BST2, SVBP, CPT2, DLAT, KRT2, F2, CR2, PPIL3, NINJ2

Column: supp_amiajnl-2011-000700_JAMIA_000700_Table4.xls-CM_Expression_Mapped-Symbol
Caption: Supplementary Data
Genes (7): ARHGAP26, CUL5, TMEM59, CSNK1E, CLCN7, KLHL25, KHDRBS1

Column: supp_amiajnl-2011-000700_JAMIA_000700_Table4.xls-PB_Methylation-Negative_Scores
Caption: Supplementary Data
Genes (43): MKNK1, ASAP1, HYAL2, KRT2, DIP2C, TRAPPC14, REG3G, MTMR1, CCT8L2, FOXK2, GJD4, PXYLP1, CSNK1E, ALDOB, CRYBB1, PTPRS, FXYD3, ACTL7A, TCP11, BBS4, HOXA9, TRIM31, PARVB, GALR1, ACRBP, UPF3B, SPATS1, IL16, SPACA4, IL13RA1, TGIF2LX, FASLG, OTUD7A, FBXO33, MUC3B, KRT17, FRA10AC1, KLHL40, LGALS14, HTR2C, GFI1B, PTPN22, TLR8
